Paper: PMC11042952
Source: Rummagene, which extracts columns of genes from supplementary tables. Genes are given as human symbols even where the study used another organism, and not in the table's order.

Column: aging-16-205690-s002.pdf-0-FADD
Genes (11): CASP8, FAS, FASLG, FLT3, MLKL, RIPK1, RIPK3, TLR3, TNF, TRIM11, TSC1

Column: aging-16-205690-s002.pdf-0-TRAF2
Genes (10): CFLAR, CYLD, DIABLO, DNMT1, MAP3K7, OTULIN, PANX1, SQSTM1, STAT3, USP22

Column: aging-16-205690-s002.pdf-0-SIRT2
Genes (10): ALK, ATRX, BACH2, GATA3, MPG, MYCN, PLK1, SIRT1, SLC39A7, TERT

Column: aging-16-205690-s002.pdf-0-CD40
Genes (10): APP, BCL2L11, BNIP3, EGFR, HAT1, RIGI, TARDBP, TNFRSF1B, TNFRSF21, TNFSF10

Column: aging-16-205690-s002.pdf-0-MYC
Genes (10): BCL2, CDKN2A, HDAC9, HSP90AA1, HSPA4, IDH2, ITPK1, KLF9, SIRT3, STUB1

Column: aging-16-205690-s002.pdf-0-IPMK
Genes (10): AXL, BRAF, ID1, IDH1, LEF1, MAPK8, RNF31, SPATA2, TNFRSF1A, ZBP1
